Paper: PMC12344370
Gene lists read by software from the paper's tables and supplementary files (Rummagene). Names were converted to human gene symbols, whatever the organism studied; row order is not kept.

Column: wjg-31-29-104830.nxml-Table_2-Gene
Genes (11): DKK4, HLTF, AHRR, MUC16, PNKP, CD44, OBSCN, PMS2, FRK, PCSK7, A1CF
